Paper: PMC3729735
Gene lists read by software from the paper's tables and supplementary files (Rummagene). Names were converted to human gene symbols, whatever the organism studied; row order is not kept.

Column: v1.xml-Table_1-Gene
Genes (7): CDKN2A, MLH1, PTEN, RB1, STK11, TP53, VHL

Column: v1.xml-Table_3-Gene_Symbol
Genes (25): APC, ARID1A, ATM, CDH1, CDKN2A, CDKN2B, CREBBP, DLC1, FHIT, KDM6A, LATS2, MLH1, MSH2, NF1, NF2, PTEN, RB1, RUNX1, SMAD4, SMARCB1, STK11, TGFBR2, TP53, TSC2, VHL
